Paper: PMC4059087
Gene lists read by software from the paper's tables and supplementary files (Rummagene). Names were converted to human gene symbols, whatever the organism studied; row order is not kept.

Column: 1476-9255-11-17.nxml--Gene_symbol
Caption: to inhibit adhesion molecule suppression cytokines and chemokine synthesis and leukocyte adhesion and migration [29,**3**]  Gene expression profiles for genes associated with NO productionARG1DUSP1IL6JUNADMIL1BTNFIL1APTGS2
Genes (9): ADM ARG1 DUSP1 IL1A IL1B IL6 JUN PTGS2 TNF
